Gene lists read by software from the paper's tables and supplementary files (Rummagene). Names were converted to human gene symbols, whatever the organism studied; row order is not kept.

Genes (10): EGFR, WEE1, RELN, BMI1, FBXW7, NTRK3, E2F3, TGFBR1, SIRT1, DCX
Column: oncotarget-08-39280.nxml--Gene
Caption: TargetScan (http://genes.mit.edu/targetscan/index.html), and miRDB (mirdb.org/miRDB/), we predicted the presence of 308 target genes of miR-1**2**  The probable down-stream target genes of miR-128Report assayNTRK3DCXRELNE2F3EGFRBMI1TGFBR1FBXW7WEE1SIRT1

Paper: PMC5503613
